Paper: PMC8631498
Source: Rummagene, which extracts columns of genes from supplementary tables. Genes are given as human symbols even where the study used another organism, and not in the table's order.

Column: DataSheet1.docx-0-Gene_markers
Caption: Click here for additional data file
Genes (57): CD8B, ITGAX, KIR3DL1, CCL2, CCR7, TGFB1, MYADM, CD3D, KIR2DL3, CXCR3, STAT4, FCGR3A, STAT5A, TNFRSF9, CCR8, CD69, NRP1, ITGAM, VSIG4, CD19, STAT1, CSF1R, TNF, FOXP3, GZMK, HAVCR2, HLA-DQB1, CXCL13, IFNG, MS4A4A, IL10, CD3E, BHLHE40, KIR3DL2, FGFBP2, HLA-DPB1, HLA-DRA, CD68, CD4, IRF5, CD2, KIR2DS4, CD79A, LAG3, KIR2DL1, CD163, CD8A, CD86, HLA-DPA1, SELL, TBX21, CD1C, STAT6, LAYN, IL7R, CXCR6, KIR2DL4

Column: DataSheet1.docx-1-Gene_markers
Caption: Click here for additional data file
Genes (58): LAG3, CD163, TGFB1, CD8A, CCL2, CD8B, IFNG, STAT5A, KIR2DS4, CXCL13, STAT6, TBX21, HLA-DRA, IL10, CD68, CD19, KIR2DL3, CD2, HLA-DQB1, CCR8, TNFRSF9, KIR3DL2, FGFBP2, BHLHE40, CD3D, HLA-DPB1, CD4, CCR7, LAYN, SELL, ITGAM, IL7R, NRP1, CD1C, CD79A, HLA-DPA1, IRF5, CXCR3, HAVCR2, MS4A4A, KIR2DL4, FOXP3, KIR3DL1, CD86, CXCR6, KIR2DL1, STAT1, FCGR3A, ITGAX, CD3E, CD69, GZMK, TNF, VSIG4, STAT4, CSF1R, CEACAM8, MYADM
